Paper: PMC11674130
Source: Rummagene, which extracts columns of genes from supplementary tables. Genes are given as human symbols even where the study used another organism, and not in the table's order.

Column: biosensors-14-00565.nxml-Table_1-Sample
Genes (6): BAG6, C6orf47, CLIC1, GPANK1, MSH5, PRB3
